Gene lists read by software from the paper's tables and supplementary files (Rummagene). Names were converted to human gene symbols, whatever the organism studied; row order is not kept.

Genes (18): BBS9, C12orf57, C2, C3, C4A, C5, C6, C7, C9, CD82, CKLF, NUCLEOLIN, PLAC8, POLR3F, POLR3G, POLR3H, SUPT20H, TBL1XR1
Column: 12978_2021_1144_MOESM1_ESM.xlsx-Thematic_-_Causes_SCS-Standard_Factor; 12978_2021_1144_MOESM1_ESM.xlsx-2_Alero_HW-Standard_Factor; 12978_2021_1144_MOESM1_ESM.xlsx-2_Alero_HW-Unnamed_13; 12978_2021_1144_MOESM1_ESM.xlsx-2_Alero_Men-Standard_Factor; 12978_2021_1144_MOESM1_ESM.xlsx-2_Alero_Men-Unnamed_13; and 38 more
Caption: the factors from the maps into fewer categories using Excel sheet tables (Additional file **1**)  Additional file 1. Thematic analysis for causes underlying short birth intervals

Genes (6): C2, C3, C4A, C5, C6, C7
Column: 12978_2021_1144_MOESM1_ESM.xlsx-2_Alero_HW-Unnamed_6
Caption: the factors from the maps into fewer categories using Excel sheet tables (Additional file **1**)  Additional file 1. Thematic analysis for causes underlying short birth intervals

Genes (5): BBS9, C2, C3, C7, C9
Column: 12978_2021_1144_MOESM1_ESM.xlsx-2_Alero_Young_Men-Unnamed_6
Caption: the factors from the maps into fewer categories using Excel sheet tables (Additional file **1**)  Additional file 1. Thematic analysis for causes underlying short birth intervals

Genes (5): C2, C3, C4A, C5, C7
Column: 12978_2021_1144_MOESM1_ESM.xlsx-2__Ladyema__HW-Unnamed_6
Caption: the factors from the maps into fewer categories using Excel sheet tables (Additional file **1**)  Additional file 1. Thematic analysis for causes underlying short birth intervals

Genes (7): C3, C4A, C5, C7, C9, NUCLEOLIN, POLR3H
Column: 12978_2021_1144_MOESM1_ESM.xlsx-2__Ladyema__VHT-Unnamed_6
Caption: the factors from the maps into fewer categories using Excel sheet tables (Additional file **1**)  Additional file 1. Thematic analysis for causes underlying short birth intervals

Genes (5): C2, C4A, C5, C7, C9
Column: 12978_2021_1144_MOESM1_ESM.xlsx-2__Ladyema__Young_Men-Unnamed_6
Caption: the factors from the maps into fewer categories using Excel sheet tables (Additional file **1**)  Additional file 1. Thematic analysis for causes underlying short birth intervals

Genes (5): C2, C3, C7, C9, CD82
Column: 12978_2021_1144_MOESM1_ESM.xlsx-2__Langol__Young_Men-Unnamed_6
Caption: the factors from the maps into fewer categories using Excel sheet tables (Additional file **1**)  Additional file 1. Thematic analysis for causes underlying short birth intervals

Paper: PMC8080315
